Paper: PMC8208265
Source: Rummagene, which extracts columns of genes from supplementary tables. Genes are given as human symbols even where the study used another organism, and not in the table's order.

Column: IJD-66-126.nxml--Gene
Caption: in the MVK gene have been identified in PK patients, especially in DSAP patients [**Table 1**]  All exon mutations identified in mevalonate kinase, mevalonate decarboxylase, phosphomevalonate kinase, farnesyl diphosphate synthase, solute carrier family 17 member 9 for porokeratosis to dateMVKMVDPMVKFDPSSLC17A9
Genes (5): FDPS MVD MVK PMVK SLC17A9
